Paper: PMC4175287
Source: Rummagene, which extracts columns of genes from supplementary tables. Genes are given as human symbols even where the study used another organism, and not in the table's order.

Column: 12943_2014_Article_1416.nxml--Transcription_factor
Caption: gene expression. The same pattern was observed when DEK was knocked down in primary CD**3**  DEK expression correlates with the expression of other genesZNF593FOXP2DEKZNF479NKX1-1TRIM28BARHL1ESR1USF2ZFN396
Genes (9): BARHL1, DEK, ESR1, FOXP2, NKX1-1, TRIM28, USF2, ZNF479, ZNF593
